Paper: PMC2709886
Gene lists read by software from the paper's tables and supplementary files (Rummagene). Names were converted to human gene symbols, whatever the organism studied; row order is not kept.

Column: ehp161.nxml--Nearest_gene_s
Caption: Table **2**  The effect of validated polymorphisms included in the simple risk allele count on levels of high-density lipoprotein cholesterol, low-density lipoprotein cholesterol, and triglyceride in the InChianti sample, including proxy markersAPOBϵ4CELSR2-PSRC1-SORT1HMGCRLDLRPCSK9NCAN/CILP2ABCA1APOA1-C3-A4-A5CETPGALNT2LIPCLIPGLPLMVK-MMABANGPTL3GCKRMLXIPLTRIB1
Genes (14): LIPC, TRIB1, ABCA1, LDLR, LIPG, CETP, GALNT2, GCKR, ANGPTL3, MLXIPL, APOB, PCSK9, LPL, HMGCR
